Paper: PMC11387770
Source: Rummagene, which extracts columns of genes from supplementary tables. Genes are given as human symbols even where the study used another organism, and not in the table's order.

Column: 41419_2024_7035_MOESM3_ESM.xlsx-Sheet1-Gene_Symbol
Genes (280): CMTM8, CCL4L1, CXCR1, FAM3C, CSF2RA, TNFSF9, IL12B, IFNA13, IL12A, GDF1, IL26, TNFSF18, CCRL2, IL27, IFNK, OSM, AREG, CRLF1, TNFSF12, CCL11, TGFB3, C1QTNF4, GDF3, EDN1, IL1RN, XCL1, THPO, IL20RB, CCL16, AIMP1, CXCL1, IL36A, IL13RA1, CCL18, CCR8, CCL13, IL16, SCG2, IL17D, XCL2, IL25, IL22, CCL22, TNF, IL17REL, IL17RE, BMP15, XCR1, PRLR, IL6, CSF1, EBI3, TNFSF12-TNFSF13, TXLNA, IL10, IL18, NAMPT, CCL27, IFNA14, BMP10, LEFTY2, GHR, TNFSF4, IL20, CD44, IL36G, IL17F, CXCR5, CCL26, IL17A, IL33R, IL17C, INHBA, IFNB1, IL9R, IFNAR2, IFNA7, IL9, CCL15, PF4V1, GDF2, IL10RB, FLT3, IL1R1, SPP1, CCL5, CSF2RB, IL12RB1, IL36B, CXCL9, IL23A, BMP8A, GDF9, CCR4, CCR5, CXCL3, C5, CCL4L2, IL17RA, IFNL2, OSMR, CKLF, FLT3LG, CXCL2, FAM3D, IL5, CX3CL1, IL1R2, TNFSF8, CD74, TNFSF11, CCL3, WNT7A, IFNL3, BMP2, THNSL2, CSF3, IL3, GDF15, CSF3R, SECTM1, IL17RC, CCL20, WNT5A, CCL19, IFNA2, GDF11, MSTN, LIFR, PF4, CCL2, NDP, GDF10, CLCF1, CMTM7, CCR1, TNFRSF11B, IL27RA, IL1A, GDF7, IL1B, IL38, IL3RA, CCL17, MPL, CNTF, ADIPOQ, GPR17, CXCL14, CCL8, CCR9, CXCR3, IL36R, IL37, VEGFA, GREM2, FASLG, BMP4, CXCL6, LTB, INHBB, IL24, NRG1, CXCL11, CCL21, LEPR, IL11, TIMP1, IFNA6, IL13, IL21R, GFRA2, WNT2, CXCL5, CNTFR, CXCL8, ACKR4, IL17RB, LTA, CXCL12, CX3CR1, CCL23, TNFSF15, MIF, IL10RA, EPOR, TGFB2, IFNL1, GPR75, FAM3B, SCGB3A1, IL17RD, INHBC, CXCL13, ACKR2, CCL3L1, INHA, BMP6, IL13RA2, VSTM1, BMP5, IL17B, IL22RA1, CCL28, IL15, IL18R1, IFNA5, EPO, IFNG, KITLG, CCL1, BMP1, WNT1, MYDGF, TNFSF13B, IL32, CXCL10, CMTM3, IL36RN, IL21, LIF, CMTM1, NODAL, GREM1, INHBE, IL31, IL1RAPL2, CXCR4, IFNA1, CCL7, IL5RA, CMTM5, CXCL16, IL2RA, CCR7, IFNA10, IL12RB2, IL11RA, CMTM2, CSF2, CCL24, IL1RAP, TNFSF13, CCR10, CTF1, IFNGR2, IL34, BMP8B, IL2, CMKLR1, F3, IL15RA, GFRAL, CMTM4, IL6ST, CCL4, IFNW1, IL19, CD4, CD40LG, CCR3, SLURP1, GFRA1, IL23R, IL2RG, ACKR3, CCL25, TGFB1, IL4, LEFTY1, GFRA4, CCL14, GPI, IL31RA, CXCR6, GDF5, FGF2, IFNE, HMGB1, GPR15LG
